Source: Rummagene, which extracts columns of genes from supplementary tables. Genes are given as human symbols even where the study used another organism, and not in the table's order.

Genes (20): CPA1 HES1 ONECUT1 SPP1 HNF1B MAFA SOX9 CHGA NEUROG3 PDX1 KRT19 FOXA2 NKX6-1 PAX6 ARX BHLHA15 MUC1 GCG ACTB INS
Column: mmc5.xlsx-Table_S4-Table_S4_List_of_primers_used_for_qPCR
Caption: Table S4. List of primers used for qPCR

Paper: PMC9133655
